Paper: PMC7893981
Source: Rummagene, which extracts columns of genes from supplementary tables. Genes are given as human symbols even where the study used another organism, and not in the table's order.

Column: CAS-112-715-s002.xlsx-1_Primer_list-Supplementary_Table_S1_Primer_list_used_in_this_study
Caption: To select candidate factors that induce either ME**S**  Table S1  Click here for additional data file
Genes (11): ID1, WWTR1, EGR3, SOX9, PHOX2B, IFI16, HAND1, TFAP2B, ACTB, GATA3, GATA2
